Paper: PMC9951436
Gene lists read by software from the paper's tables and supplementary files (Rummagene). Names were converted to human gene symbols, whatever the organism studied; row order is not kept.

Column: 13059_2023_2868_MOESM2_ESM.xlsx-HPA_secretome_toBlood-Ensembl
Caption: 36 human tissues, we retrieved the mRNA-seq and proteomics data from two recent datasets: **2**  Additional file 2. Protein-to-mRNA ratios among tissues. (A) Protein-to-mRNA ratios of the Human Protein Atlas. (B) Protein-to-mRNA ratios of GTEx. (C) GTEx samples. (D) Translational efficiency of the brain, liver and testis. (E) High-PTR and low-PTR sets of proteins for each tissue. (F) Concordance of protein sets between tissues in both HPA and GTEx. (G) Protein half-lives of five different human cell lines. (H) mRNA half-lives of three different human cell lines. (I) Proteins secreted to blood. https://doi.org/10.6084/m9.figshare.21379197
Genes (719): POMC, VASH1, FUCA2, CLU, PROS1, TFRC, C6orf120, CSH2, CXCL12, RNASET2, IFNA21, FGA, GDF6, CCL8, PF4, CCL3L3, EFNA1, VMO1, CXCL3, BMP6, IGF2, PDGFC, C8A, PLA2G3, APOA2, IFNA2, CTSB, MST1, RNASE4, VEGFC, TNFAIP6, ANGPTL2, PZP, NRG2, FOLR1, IL1B, ADGRG1, LTBP3, MMP25, SERPIND1, ACP3, FGF19, ANGPT4, CFH, LHB, SERPINA7, MASP1, SERPINA4, CCL24, SHBG, IL23A, CRTAP, EPO, RNASE3, ADAMTS13, AZGP1, F3, ADGRE5, ST6GAL1, FSTL1, NRG1, PINLYP, CSF2, UCN3, OSM, ANXA2, F9, IFNL3, IFNG, CXCL14, TSHB, PYY, IGF1, ANGPTL8, CCDC3, F13A1, ITLN1, CLEC18C, IL1R2, EDIL3, SAA2, DNASE1L3, METRNL, PI16, PON1, C4BPA, HAMP, NPPB, ELANE, IL17C, CFHR2, APOA1, FAS, TAC1, IFNB1, APOE, PTN, IL1R1, BMP2, PCSK1N, IGFBP6, CRISPLD2, F7, PRL, XYLT2, CCL11, IGFBPL1, PGF, C1QTNF3, IGFBP3, IFNA8, ITIH6, FGL1, PLAU, HMSD, TGFB1, SOD3, CFHR3, SCUBE1, GC, RSPO3, CSH1, CCL25, AHSG, C4A, IL37, IL15RA, FCN1, FCGR3A, CCL18, ALB, NAMPT, INSL5, CPB2, TNFSF13B, CCL15, APOL4, IGFBP7, CCL1, CPA3, CXCL8, HTRA1, PMCH, CCL23, IFNA6, IL18BP, CCDC134, MBL2, TNFRSF1A, TFF3, RLN1, CTSW, SRPX2, AVP, PGLYRP1, GPX3, CLEC18B, IFNA1, PPIB, PROZ, EDN1, LEPR, PLGLB2, SDC1, SAA1, CLCF1, PLA2G12B, BDNF, CFP, GRN, TCN2, ADA2, CD163, CP, NPPC, SPP2, HBEGF, SERPINF2, NPPA, SERPINA11, VEGFA, FCN3, ASIP, HYAL1, BTD, PRADC1, CALCA, C8G, THPO, F11, IGLL1, TNFSF14, FGL2, SLAMF1, LECT2, IFNA14, HGF, PI3, PPY, C8B, F5, EFNA4, BMP4, SPON1, APOC2, SPINT1, CHI3L1, FGF21, FAM3B, RSPRY1, LGALS1, IL32, SELENOP, VEGFB, C1RL, IL34, GSN, IL38, LGALS3BP, PRSS33, AZU1, APOC1, ITIH3, S100A8, C1QA, PCSK9, AIMP1, AGT, LGI2, TNFSF12, ENTPD6, TOR2A, CKLF, SPINK8, VSTM1, MAN2B2, GHRL, CCL2, CCL20, CUTA, RLN3, HABP2, C1QTNF7, GZMK, UCN, REN, CAMP, GPHB5, HLA-G, IL10, EBI3, FOLR2, PKDCC, SEMA3F, CFHR4, CTSD, ANGPTL1, GIP, CCK, LILRA5, SCG5, AMBP, TNFRSF18, MTCL2, EDN3, LPL, CCL27, IL22RA2, FST, GDF5, IL17A, GUCA2B, CST7, PRTN3, LCAT, KL, ANXA1, TTR, FLT1, JCHAIN, CD55, A2M, CCL22, IL18, PILRA, CCL5, NPW, CCL17, IL12A, LIPG, AFM, LIPH, SERPINA10, ART4, IL19, IL26, GPI, PDGFD, INHBC, PLAT, CGB8, SCG2, APOA4, CX3CL1, IL33R, BMP8B, APOM, SPON2, EGFR, LEP, HP, GHR, OIT3, TNFRSF6B, IFNA10, SMPD1, LGALS3, IL31, ITIH2, C9, CTF1, GREM2, BGLAP, PCSK5, SCUBE3, CLEC3B, TGFA, CXCL2, IL1RAP, IL15, C4BPB, SDC4, MZB1, CCL19, IL21, HPR, FSTL4, ANGPTL3, TSLP, F13B, SCGB3A1, NICOL1, JAM3, AMH, ADIPOQ, CXCL13, C1QTNF2, PPIA, GDF1, IL1RN, TNF, DHRSX, LY96, CCL16, IL7, SST, C1S, SORL1, CLEC18A, NELL2, PGLYRP2, FSHB, GAL, LIPC, NRTN, GPX7, GDF2, IFNA16, NPY, MET, C1QB, ITIH4, IL17B, ERFE, SMPDL3B, CD5L, C7, NAXE, INHA, IL16, IFNA5, SERPINF1, SERPINA9, BCHE, CGA, PLA2G12A, PROK1, GREM1, FGFBP2, PROK2, SERPINE1, FETUB, APOH, MANF, OXT, ERVMER34-1, LEAP2, SAA4, FOLR3, TNFSF10, KNG1, S100A12, CD14, ENHO, PLA2G7, RBP4, C16orf89, CFI, APOL1, IGIP, WDR25, CFHR1, CFB, TNFRSF1B, LGALS9, IFNW1, FN1, C1orf56, C1QTNF5, MMP9, C1QTNF6, SCT, MASP2, IL17D, FGF23, INSL4, TFPI, IFNA13, SMPDL3A, FCRL5, APOF, C1QC, CREG1, F8, PON3, CCL13, ORM2, GNRH1, CSF3, HGFAC, PON2, SERPINA1, BMP7, MDK, INHBB, PNOC, CARTPT, IFNA4, SERPINC1, RNASE6, ERAP1, FCGR3B, NUCB1, TCN1, SPINK2, VTN, COLEC11, CCL26, RNLS, PLA2G2A, CRH, VCAN, IL36G, TEK, VGF, ORM1, SERPINA5, IL33, BMP10, GPLD1, ADM, IL6ST, LILRA2, CFD, PCDH12, TNFSF13, PLG, GDF3, ADAM28, ISG15, RARRES2, SPP1, C6, CXCL5, ERAP2, CSHL1, NPC2, IFNA7, IL17F, IGFALS, SERPINA3, C3, PTGDS, IL3, C1QTNF12, ACE2, CFHR5, TNFSF11, C2, TNFSF15, GCG, NPTX2, IL12B, IL1A, GRP, CCL3, CHI3L2, C1R, GZMH, NOTCH2NLA, IL36RN, MIF, ADM2, ENTPD5, CCL28, VEGFD, TGFBR3, GPHA2, BTC, MFGE8, IL36A, RETN, GH2, CCL21, CGB1, GZMM, LTA, CXCL17, NMB, CXCL11, PLTP, CMA1, F12, BMP8A, IL4, ANGPT2, ITIH5, FCER2, XYLT1, UCN2, PRSS23, COPA, IL4R, COLEC10, FAP, FAM177A1, CPQ, IL9, GDF15, IL25, IGFBP4, IL2, ATRN, MYDGF, FGG, ANGPT1, GUCA2A, CD40LG, HCRT, PROC, IL40, VASH2, GNRH2, FCMR, IL22, IGFBP2, IFNK, CXCL1, PIBF1, HYAL3, IL11, APOA5, TGFB2, F2, APCS, QPCT, THSD7A, C1QTNF1, IFNL1, SPARC, KLKB1, FCN2, INSL3, CGB5, CETP, IFNAR2, IGFBP5, C5, ESM1, SCUBE2, COLQ, TGFB3, CSF1, SERPING1, BPI, CCN3, IL36B, CGB3, PDGFA, INS, CXCL10, GNLY, IL13, CHIT1, EREG, IL20, IGFBP1, SERPINA6, ANGPTL6, METTL9, NUCB2, IL4I1, VIP, TPSB2, CXCL9, LBP, APOC3, CSF2RA, GZMA, GDF11, CXCL16, PDGFB, XCL2, APOD, CPN1, RETNLB, RNASE2, PPBP, PLA2R1, MGP, CPN2, HRG, CST3, SLPI, CXCL6, CD40, TAC4, CCDC126, LY86, F10, FLT4, ADGRE3, FBN1, IL27, RLN2, CCL7, CPAMD8, KLK15, FASLG, XCL1, LYZ, CALCB, PTK7, CCL4, INSL6, HPX, VWF, SPOCK1, IFNE, IGLL5, CRHBP, IL24, SPOCK2, APOO, TIMP1, IL5, PTX3, S100A9, NODAL, C1orf54, IAPP, GH1, INHBE, MIA, TPSAB1, SVBP, PRSS57, CRELD2, CCL14, INHBA, SPX, IL6, C4B, A1BG, AGGF1, TGFBI, IFNA17, GAS6, EDN2, ACE, SEMA3G, APOB, PF4V1, C1QTNF9, CCL4L2, IFNL2, FGB, CD6, LRG1, ITIH1, PLGLB1, APOC4, ANGPTL4, GZMB, ANG, NOG, TF, UTS2, MLN, ABO, ECRG4, LPA, AFP, DEFA4, CRP, SCPEP1, EMC10, AOAH, PTH

Column: 13059_2023_2868_MOESM2_ESM.xlsx-HPA_secretome_toBlood-Gene
Genes (717): IL1R1, COPA, IL27, PTX3, CFHR3, PTN, IFNL1, APOA2, CRTAP, INSL5, METTL9, TGFBR3, FAM177A1, F12, BMP4, TNF, CCK, INSL3, OSM, CCL17, PDGFA, APOE, REN, PDGFC, MGP, IFNA5, CCL5, PLA2G3, C1QTNF6, C1QB, CALCB, SERPINF1, CCL25, CCL1, APOC3, FETUB, CXCL1, RNASE3, FST, IL36B, PF4V1, MASP1, TNFAIP6, PLA2R1, THPO, ANXA2, PRSS33, CCL20, IL32, PRSS23, NUCB2, LGALS9, TNFRSF1B, C6orf120, CCL28, GZMH, GH1, TNFSF11, TFRC, IFNA17, PTH, C8G, CD163, AOAH, IL17A, METRNL, FGL1, ANGPTL8, IL6, FGL2, F10, CSF1, LCAT, CCL19, LILRA5, IFNA13, CHIT1, IGFBP3, PRADC1, APOD, SCT, IFNA2, MET, ANGPTL1, GUCA2B, IL36A, PINLYP, UCN, LHB, IFNA14, MTCL2, IFNE, C4B, FOLR1, C1QTNF2, IL33, SERPINE1, CD6, PLAT, COLEC10, MAN2B2, CCL15, PTK7, GPI, VGF, PLA2G12B, PROC, CPA3, F13A1, IL9, TCN2, PLGLB1, LIPG, INS, C8A, CXCL11, TNFSF13, EDN3, CCL8, CSH2, IGFBPL1, PI16, C1orf56, SERPINA7, CLEC18B, NMB, APOL4, FGF21, C1QTNF9, EFNA4, IFNA4, GCG, PROK1, IL21, THSD7A, F13B, HGFAC, IL3, HTRA1, PON2, MYDGF, ADAM28, ACE, C1QTNF1, CD5L, CCL27, APOC4, HBEGF, F11, CXCL12, FSTL4, SCG2, IL36RN, BMP7, TPSAB1, ANGPTL6, FCGR3A, CCL11, CXCL16, CCL7, SELENOP, HYAL3, ITIH6, INHBB, CXCL10, POMC, VCAN, TNFSF15, SERPINA4, IL24, FCGR3B, ST6GAL1, F3, JAM3, SPON1, C16orf89, UCN2, VIP, ADGRE3, SCUBE2, TSLP, JCHAIN, PROZ, GSN, GREM1, SPINK2, APOF, CXCL2, IL17D, AHSG, CXCL6, CETP, IGF1, TGFA, ITIH5, ADGRE5, CSF2RA, MMP25, CFH, IL12A, LILRA2, CXCL8, RLN2, LGALS3, TNFRSF18, MDK, LPL, CFHR4, ERFE, NRG2, KLKB1, PGLYRP2, SORL1, NODAL, LYZ, IFNA7, C1S, PILRA, CLEC18C, APOA1, COLEC11, FSTL1, PPBP, CRHBP, ENHO, UTS2, CCL14, PLA2G12A, HPR, C8B, NRTN, UCN3, GRN, C1QTNF12, LGI2, SEMA3F, FUCA2, CSF2, CAMP, APOB, CXCL3, CGB5, CST3, ACE2, ANXA1, COLQ, CD14, C5, IL10, CD40LG, TSHB, INSL4, A2M, LGALS1, IFNW1, CFHR2, NAMPT, IGFBP7, C1RL, FN1, TNFSF14, INHA, TF, ANGPTL2, IFNA6, TTR, IGFALS, SAA1, SMPD1, ISG15, IL20, IL2, CCL4, GNRH1, FBN1, AVP, DNASE1L3, CLU, SCUBE1, DHRSX, NPC2, AMBP, IFNA16, SCPEP1, CCL18, ADIPOQ, MMP9, ORM1, ALB, CCL2, GDF6, IFNK, IL25, SPINT1, EBI3, FAP, ART4, FCMR, FCN1, PRTN3, F8, MASP2, CTF1, CCL21, CCL26, NELL2, CHI3L1, MZB1, CLCF1, IL26, GIP, SST, ITIH4, C3, IL23A, RETN, ESM1, GZMM, AFP, LIPC, CST7, ANGPT1, GDF1, SVBP, CCL24, F7, GZMK, IL16, CXCL5, IL5, C1QC, TCN1, QPCT, CTSW, GDF11, IL31, SPOCK1, PPIB, APOO, SLPI, PMCH, VWF, ANGPT2, SERPINC1, BPI, FGG, CMA1, CP, ERAP2, EGFR, F9, ENTPD6, GH2, PPY, VEGFD, GNRH2, CPB2, APOC1, LRG1, NPW, IL6ST, PROS1, AZU1, ADM2, FSHB, KLK15, PON3, CCL4L2, CD55, TGFBI, ITIH3, KNG1, VEGFC, BDNF, CKLF, IL37, IL34, SCUBE3, PLG, GZMA, SERPINA1, NPY, LY96, RSPO3, SDC1, BTC, GREM2, C7, RNASE6, SERPING1, GUCA2A, EREG, CREG1, CPN2, CRH, EFNA1, SERPIND1, C1QTNF7, TGFB1, RARRES2, INHBE, SPARC, PROK2, CUTA, BMP6, IL19, IL1A, IFNAR2, SDC4, HABP2, LBP, PIBF1, RLN1, S100A12, PLGLB2, GHRL, PDGFB, TOR2A, CTSB, RNLS, PLA2G7, CGB3, SRPX2, SPP2, ADAMTS13, C1orf54, FLT4, ADGRG1, GDF2, BTD, ERVMER34-1, RLN3, GPHA2, APOH, RNASE4, BGLAP, FOLR3, PGF, PLTP, LIPH, GAL, VEGFA, BMP2, BMP8B, IL17B, C6, CCDC3, FGFBP2, FOLR2, FASLG, IL36G, OXT, SPX, CFHR1, CHI3L2, F2, VSTM1, IL22RA2, IFNA8, OIT3, ORM2, XCL2, CARTPT, CTSD, PON1, C1QA, TAC4, GC, SLAMF1, PRSS57, PPIA, IL17C, DEFA4, EDIL3, IGFBP2, LTA, IFNL3, IL1RAP, PCSK5, BCHE, MIF, IFNA1, IFNL2, IGFBP5, IFNA21, NICOL1, SMPDL3B, PCSK1N, APOM, PLA2G2A, LPA, PNOC, EDN2, AZGP1, IL22, XYLT1, LECT2, CXCL13, TGFB2, NUCB1, PGLYRP1, CXCL17, CRISPLD2, NPTX2, CFP, TNFSF10, IL1B, SERPINA6, FAS, EMC10, SAA2, IL15RA, SERPINA3, IL13, XYLT2, TNFRSF1A, CRP, MLN, TNFSF12, VMO1, ENTPD5, HRG, ITIH2, NPPC, IGFBP4, TNFRSF6B, TEK, SMPDL3A, PDGFD, C4BPA, MBL2, CD40, CCL22, CCL13, C1QTNF5, CSH1, SCG5, GHR, WDR25, RBP4, IL4, C9, CLEC3B, GDF15, IL18BP, RNASE2, SPP1, SERPINA5, SERPINF2, ANGPTL3, AMH, XCL1, IL17F, PCSK9, C4BPB, SERPINA10, PKDCC, CFI, PLAU, IGF2, IL12B, GDF5, AGT, IFNB1, HP, SEMA3G, SERPINA9, FCER2, VASH2, F5, PCDH12, NAXE, CPAMD8, ADA2, A1BG, CGB8, CRELD2, FLT1, LEP, C1R, PI3, IL7, GPX7, CCL3L1, PYY, VTN, FGF19, IFNA10, CLEC18A, SPON2, CSF3, SAA4, TGFB3, ASIP, IL18, IL11, RNASET2, KL, HCRT, AGGF1, CFHR5, TPSB2, SOD3, APOL1, SHBG, SPOCK2, IAPP, CPN1, ATRN, IGFBP6, IGIP, IL4I1, IL40, FCN3, RETNLB, LGALS3BP, ERAP1, TFPI, CCL3, INHBC, CFD, PTGDS, C2, IL1R2, ELANE, APOA5, S100A9, FCN2, TAC1, GPLD1, NPPA, MIA, FGF23, TFF3, IGLL5, CALCA, IL15, C4A, MST1, TNFSF13B, BMP8A, AFM, IFNG, APOA4, CCDC134, RSPRY1, CFB, CPQ, AIMP1, SERPINA11, INHBA, LEAP2, GPX3, ABO, VASH1, HGF, ANGPT4, IL4R, IGFBP1, LTBP3, FGA, CCDC126, NOG, MANF, INSL6, HMSD, ECRG4, HPX, GNLY, PZP, ANG, ADM, CX3CL1, APCS, IL38, CSHL1, ITLN1, FGB, LY86, PRL, CXCL9, PF4, SPINK8, ACP3, ITIH1, NRG1, CCL16, TIMP1, S100A8, EPO, HAMP, BMP10, ANGPTL4, APOC2, CCL23, FAM3B, EDN1, LEPR, NPPB, IL1RN, GPHB5, GZMB, FCRL5, GDF3, GAS6, IGLL1, CGA, SCGB3A1, VEGFB, HLA-G, GRP, CGB1, IL33R, HYAL1, CXCL14, MFGE8, C1QTNF3
